Gene lists read by software from the paper's tables and supplementary files (Rummagene). Names were converted to human gene symbols, whatever the organism studied; row order is not kept.

Genes (7): ACSL4, AIF1, FTH1, GFAP, GPX4, MT-CO2, PEBP1
Column: ndt-17-1001.nxml--Gene
Caption: into cDNA according to the manufacturer'sstandard protocol. The sequences for primers are shown in **Table 2**  Primer Sequences Used in the qRT-PCR AnalysisGPX4ReversePEBP1ERKIBA1GFAPACSL4COX2FTH1

Paper: PMC8039849
